Source: Rummagene, which extracts columns of genes from supplementary tables. Genes are given as human symbols even where the study used another organism, and not in the table's order.

Genes (63): RUNX1, TP53, NR3C1, NR2F1, NFYA, NFIL3, E2F1, FOXI1, PPARG, REST, STAT1, USF1, SOX9, GABPA, FOXA1, ESR2, NKX3-1, YY1, ELK1, REL, SP1, ESR1, HNF4A, HOXA5, HNF1A, TEAD1, ELF5, JUN, ZEB1, FOXO3, ARID3A, SRF, RREB1, IRF2, FEV, ZNF354C, EBF1, NFE2L2, NHLH1, NFATC2, NFKB1, INSM1, CTCF, PLAG1, HINFP, MEF2A, HNF1B, SPI1, CREB1, FOXD1, TBXT, TBP, RELA, FOXF2, SPIB, IRF1, SRY, CEBPA, ELK4, PBX1, MAX, NR4A2, HLF
Column: Table_5.XLSX-DD-Table_S5; Table_5.XLSX-LS-Table_S5; Table_5.XLSX-LS-Unnamed_20
Caption: in upstream 2 kb regions using the oPOSSUM tool. The results are summarized in **Supplementary Table S5**  Click here for additional data file

Genes (14): FOSL2, SLC17A3, CEBPB, RPL32, SCARA5, GCK, TSC22D2, PFKFB3, DUSP1, B2M, FAXDC2, PPARGC1A, FKBP5, PCDHB7
Column: Table_8.xlsx-List_of_Oligos-Table_S8
Caption: B2M, and TSC22D2 as reference genes. Information on primers and amplicons is summarized in **Supplementary Table S8**  Click here for additional data file

Genes (281): GLI1, KDR, TP73, ARHGDIA, CACNA1C, FOXC1, PTEN, SUFU, NFE2L2, MAGEA11, IL6, CDH3, PLPP3, BTRC, TNF, HDAC3, PROKR1, MAPK7, IL4, MSTN, CSF1, CYB5R4, ITGA3, OXT, S100A9, OCLN, PIAS1, DNMT3A, KCNK2, VEGFA, IGF1, KRT1, WNT7A, ADM2, THPO, KRAS, ANGPT1, VCAN, FOXO4, RALA, IL2RB, AGTR1, NCOA3, RETNLB, FGFR4, CD40, FKBP8, MAP2K4, LIPE, PRKAG3, TSC2, CHRNA5, ID2, BTK, BHLHE40, GCG, GET1, TAF4B, NR0B2, SUMO2, SNAI1, PKD1, FKBP10, SLC2A12, H1-4, TFF2, TAS1R2, ESR1, ERBB2, EIF4G1, APBB2, NPR1, CLDN6, CD28, MAP3K10, GLI3, ACE, CLOCK, STXBP4, TRAF4, FKBP1A, GH1, SETD2, FOXO1, MFGE8, IFNB1, MCM7, ENG, ETV2, RRP1B, BRCA1, PCYT1A, PRTN3, GATA6, ACLY, CSHL1, CSK, EVC, PSMC4, CD247, STAT5B, SRF, EDN3, SEMA6A, MTA1, CTCF, HSD11B1, RUNX3, NR3C2, SFRP4, PIKFYVE, SFRP1, LEP, SDCBP, THRAP3, PDCL3, BRD2, FRK, RHO, ETV4, ETS2, ATP8A2, IL2, NKX3-1, KRIT1, PPP1R1B, MBD3, FOXA2, FLII, TMSB4X, KCNN4, NRAS, HNF1A, HGF, CXXC5, FANCC, SNAI2, TGFA, CSNK2A1, IKBKB, TLE1, TP53, INSIG1, PSMD6, ANXA7, MYC, GABPA, MRAS, EGR2, MAPK1, RORC, SPINT1, CYP8B1, LRRC17, DNAJB6, PGK1, COPS8, MLXIPL, CNR1, CSF3, TMEM178A, CDK8, PLCG1, PSMA2, FOXO3, MYOF, CEBPA, RAD51C, SLIT2, TGFB1, EOMES, FDFT1, MESP1, WNT3A, BATF, MED13, RORA, CCND1, HMGA2, IL1B, FZD2, PRKCSH, PTCH1, EGFR, OSM, TFAP2E, MTTP, MAF1, LOXL2, TWIST2, WDR1, STAT6, ONECUT1, SOX3, IKZF1, FBXO3, GAS1, FLI1, HOXA10, TOX, IHH, NR6A1, SRC, FERMT2, CASP8AP2, PIK3R2, HOXB4, LEPR, S100A8, RYR3, NLRP9, ETV1, TREM1, ARHGAP35, SATB1, IL3, TIMP1, EDF1, FAS, HINT1, STAT4, RBM24, NPPC, TGFBR2, HNF4A, VRK2, FMO3, SIN3B, FAM3B, CSF2, APBB1, SEC63, CCL14, RARA, KCNQ2, FOXM1, MYZAP, PER2, ID3, EIF4E, PON1, ANXA1, INS, MTM1, ESRRA, MEN1, EP300, NRG4, APOA4, STAT5A, PCYT2, CDK2AP1, SFTPA1, HSD17B4, CHUK, CREBBP, MGAT3, MYOC, GPR37, FOXH1, SEMA3A, PPP1R13L, ELSPBP1, F2, FGFR1, ABL2, TMEM184A, KLF3, EBI3, IFT57, CTNND1, CEACAM16, TIMELESS, ETV5, IL1A, RXFP2, ZBTB16, PTCHD4, WNT1, PDZK1IP1, CD9
Column: Table_4.XLSX-Upstream_Regulators-Unnamed_1
Caption: were significantly enriched solely in the DD set [z-score = 2.52, -log(p-value) = 2.84] (**Supplementary Table S4**)  Click here for additional data file

Genes (607): NCOA6, EGF, THBD, PTX3, TREM2, GPR32, PKIA, GJA1, USF1, NFIX, GDF15, SLIT2, RAB1A, ERBB4, PTGER1, MCM2, EPAS1, HSD17B13, BNIP3L, LRP2, HDAC5, PSME3, RGCC, CNGB3, CFB, TP73, WNT5A, CETP, FERMT2, CD44, SEC63, PROKR1, PTEN, PLCG1, HSD17B4, MTA1, KDM5B, CYP7A1, PDE5A, REL, LTB4R2, MDGA2, VEGFC, IL1B, S100A9, HOXA9, ETV4, CD3E, CNTN1, ERBB2, FGF1, ESRRA, TWIST2, SP1, AR, MGAT3, ATP1A1, LTBP4, UCP1, MYOD1, ITPR3, GLI3, DLC1, CDKN2A, EGFR, DGKH, LEP, MMP3, ALKBH5, ACSL3, FOXM1, PRKAG3, MYB, ATP2A2, TERT, INHA, BTC, SREBF2, TREM1, MAPK3, FAS, CYP27A1, CFH, RARA, MAP3K14, NOX4, HRAS, RBP4, HSPB2, RGS19, ADAM10, ADIPOQ, NFYB, MTTP, ZNF746, ETV1, WWC1, RETNLB, CAPNS1, SLC13A1, KEAP1, MSX2, AFAP1L2, HSPB8, PTPN11, GHSR, STAT5B, SGMS1, HSD11B1, PKD1, SMAD6, SELPLG, CYBA, GH1, TGFB2, NR1H2, CRADD, GRHL2, BMI1, FOXA2, GLI1, RUNX3, ERC1, PPARG, RNF111, HAMP, PLCG2, NPR1, ZNF300, PPP1R13L, SELP, BTNL2, MAPK7, SRF, PON1, HDAC4, ADAMTS12, ATF6, TBX20, SMARCB1, SOX9, FOXO3, MST1R, FABP1, BRD2, PROC, PDX1, IFNG, GPC3, ANXA7, TG, CREB1, CACNA1C, PAX3, GCG, SLPI, TEAD4, OTUD7B, CCL5, DMP1, ACLY, GNA12, GPER1, CSNK2A2, NR2F1, DUSP1, SIRT1, MARCKSL1, TMBIM6, HDC, DNMT3B, FAM3B, S1PR1, NRAS, DLL4, PTAFR, ZMPSTE24, SUFU, ID3, SATB1, NR1H4, THPO, MRAS, SMARCA4, HBEGF, FLT4, SCD, ESR1, PDPK1, FANCC, NEUROG1, PLPP3, PRKCI, DDT, TYROBP, CHI3L1, NR3C2, CSNK2B, TXNIP, OSCAR, PIK3R1, KLF3, PTH, MST1, MTM1, AGT, PTGER4, WNT1, TP63, THRA, STAT6, STAT3, PNPLA2, CSNK1E, PPARGC1B, CLOCK, PPP2R5C, CTDNEP1, ELOVL2, CTNNAL1, MSGN1, CPEB1, RYR2, PPARGC1A, EGR2, ONECUT1, MLXIPL, UTS2R, INSIG2, IPPK, ATF2, SNAI2, PTCH1, APBB2, PIK3CA, PCYT2, PGK1, EPHX2, NFE2L2, NPC1, PLA2G4A, GFI1, SIRT6, OR51E2, STAT5A, CIDEA, CSF2, PELI2, PLA2G2F, SHH, USP4, TRADD, HNF1A, RORA, SREBF1, CRY1, AKT1, ITPR2, GDF2, PLAU, AMOT, RBPJ, TIMP3, HSPB6, DGAT2, IRS1, NR1H3, PAX7, IL6, AGPAT2, LEPR, DAB2IP, DVL1, PPBP, MAPK1, SUMO2, CARHSP1, HOXA5, E2F1, MBD3, IL5, ALDH1A2, MMP14, OSM, STAT4, CHUK, MIF, PROS1, CCDC3, PLA2G10, PCYT1A, MCM7, SOX2, CEBPB, PPARA, SGPP1, MYC, NCOA3, TWIST1, ATF4, FGF7, LAMP2, MLX, SPON2, AMOTL2, PRMT2, PIAS1, ALDH1A1, DNAJB6, SIN3B, OBP2B, ITGA3, SERPINA1, PRKAA2, CYP8B1, DOK2, MAP3K8, PLEC, DNMT3A, XDH, FGF21, RORC, STK38, EHMT2, SOD2, NFKBIA, NAMPT, RXRB, FOXC2, NR2F2, VEGFD, CXCL12, CAV1, APOE, TEAD3, ACACA, SDCBP, TGFA, PRTN3, IGF1, NR5A2, BCL6, FOXL1, ADRB3, SPINT1, FN1, TGFBR2, PROK1, NOTCH1, DMBT1, THRSP, MAPKAPK2, GGA3, GNRH1, CD163, CYB5R4, RPSA, FOXO1, CTNND1, PRKCSH, KRAS, TMPRSS4, NTRK2, FGF2, FLOT2, FOXD3, DTNB, SNAI1, F7, CHGA, SOCS2, MEN1, XIAP, CMKLR1, PLAUR, SMARCA2, AGTR1, FMO3, OSBPL8, HSPA5, HNF4A, TP53, TRIB1, CSF3, IL2, FHIT, ETV5, MAP3K1, EVC, GCK, PPARD, AMOTL1, GATA4, RHBDF2, CRY2, GATA6, GSK3B, CHD7, RBMS3, IL15, CRTC2, FASN, IL13, TAS1R3, HDAC3, CAT, STAP2, ZBTB16, KLF6, SETD2, HOXA10, ATP8A2, MYCL, TGFB1, GALNT6, DBI, ERN2, TCF3, WT1, KRIT1, GNA15, IL3, CSNK2A1, NET1, FABP2, KCNN4, MUC2, ARNT, CSHL1, MBTPS1, PDZK1IP1, TMEM8B, LGR4, INHBA, FDFT1, LIF, EIF4E, ARHGEF2, CD40LG, PTCHD4, RAF1, BPI, LUM, CD38, SERPINA3, SGPP2, TNFSF11, PTHLH, INSIG1, NR6A1, IL19, MMP9, RNF139, HGF, CEBPA, RGS10, CACTIN, PRMT5, APOA4, ITGA5, HOXC6, RETN, ELOVL5, TBX3, S100A8, NONO, CREBBP, HSF4, CD28, SERPINF1, AMFR, PEBP1, MSTN, EP300, SMYD3, HINT1, IL4, SENP6, PDGFD, MCM3, IKBKB, IHH, STAMBP, RIPK2, SFTPA1, LIPE, SMPD3, NOD2, ID2, FGF19, F2R, TNFRSF12A, BMAL1, HSPB3, TCIM, VEGFA, BACH2, NRG4, CDK2AP1, MKNK1, MTPN, TFAP2C, MFSD2A, SFRP4, AHR, FOXO6, S100A10, EDN3, AKIRIN2, MED13, UNC5B, HTATIP2, GPC1, VAX2, CDH1, HIF1A, ACOX1, GATA3, EBI3, NR0B2, BRCA1, CASP1, WDTC1, THBS4, ENG, FGFR4, SELENOS, GATA1, ERN1, SRC, HDAC2, NPPC, PTPRG, IKBKG, FGFR2, PTGER2, SCAP, HDAC1, FOXO4, PTGS1, EZH2, NCEH1, FASLG, NKX3-1, TCF7L2, EGR1, ACE2, ITGA11, P2RX7, AXIN1, PML, MAPK14, HAO1, CBR1, RAD9A, TAF4B, PARG, ANGPT2, LRPAP1, ILK, ERG, FBXO32, SERPINB7, SPARC, MXD1, CNR1, PPP1R1B, DKK1, CLCN3, PTGS2, LTBP1, HPSE, ACACB, FKBP4, USF2, TNF, THRB, JAG1, FGFR1, RAPGEF1, LDLR, INS, EGR4, TCF4, CDH4, PDE3B, CCN1, WNT3A, PRKCB, IKZF1, EDN1, PLG, TYMS, PRL, TOB1, EDF1, F2, APOA1, FOXF1, HSF1, CD300LD, CCL3L1, GLI2, PER1, RARB, GNAQ, VCAN
Column: Table_2.XLSX-Upstream_Regulators-Table_S2
Caption: annotation of DE genes identified by the D60vsC comparison. The results are summarized in **Supplementary Table S2**  Click here for additional data file

Genes (194): RPAP2, ADAM23, CCDC28B, DUSP9, SOWAHD, TIPARP, ZNF792, USP1, AK6, PDE10A, MPP4, PCDHB7, GPHN, MEF2B, EFCAB8, SEMA3F, NUDT12, HOXB5, KCNIP1, ADPRHL1, SCAI, SLC22A7, RTN2, PDE3A, MFN2, SH2D2A, PRELID2, SLC5A1, WRN, NFKBIZ, GSTM3, SESTD1, PRRX2, ZNF331, ZNF70, DEGS2, MSL2, WDR31, DOK4, DUSP19, PTGFRN, CREBZF, RBM47, DPH7, AGPAT4, ARHGEF37, DMAC2L, RETREG1, LAMB4, TCEA3, COLQ, CEBPB, SLC6A6, LHFPL6, GSR, EML2, PLK2, ADCY8, FAM110D, ZDHHC3, IQCK, KLHL32, RNF149, RAD51B, ASH2L, PPARGC1A, ARMCX1, MAB21L3, ZYG11B, HYDIN, BTG1, SPATA6L, IHH, PARM1, ZNF133, ETAA1, MTURN, IL33, CARF, ZDHHC23, SLC7A11, UNC93A, MTA3, COL6A5, PHETA1, TAF1A, SNAPC1, RNF32, IL1RAPL2, UGDH, MMP9, CDH7, SNAPC5, LOXL4, C11orf71, SMTNL2, SH2D3A, EPB41, SAFB2, EMCN, RBM46, MID2, CEP85L, HSPA2, WDR97, CHGA, PRMT9, BID, TTC16, NME5, SFXN1, C21orf91, DUSP11, FAIM2, PCDHB5, MPPED2, FAXDC2, ADAMTS1, PFKFB3, GABRB2, SCARA5, PTP4A3, CCDC174, THAP1, SLC17A3, MPPE1, ASB1, CH25H, CST6, SATB2, MEF2C, WNT9B, VGLL4, FOXA1, SMIM14, FOSL2, C2orf15, RGS4, SOAT2, TIAL1, PRR16, WHAMM, STING1, FANCF, PLA2G7, FAM222A, RNF17, RNF114, NICOL1, TERT, MTM1, MAGI1, TMEM63A, MBOAT2, TRMT6, ICA1, WDR17, SNX16, ARHGAP26, CBLC, KANK2, FNBP4, CD27, KICS2, KCNT1, MTRF1L, HCST, SPACA9, NUDT19, GCK, MS4A1, NTF3, NMB, CASP8AP2, RIMS3, LRIG2, TGFBR3, HDC, UBTF, TIAM1, LMBR1, NECAB2, SPICE1, LMCD1, FOXN3, GPAT3, ARID3B, MBP, MAPK11, FUT2, ADGRL3, RESF1, TAPBPL, CEP97
Column: Table_6.XLSX-GinC-Table_S6
Caption: expressed between AlaAla and ValVal at p < 0.05 (111 up- and 140 downregulated; **Supplementary Table S6**)  Click here for additional data file

Genes (408): SIRT1, NOVA1, ZSCAN30, DNALI1, KLHDC1, TM4SF20, ASB15, MANSC1, MLF2, HTR4, KBTBD4, ZNF318, ZFP62, TRMT13, ATG14, CCN2, SPATA7, HAVCR2, SHISA2, ABRAXAS1, ZNF367, ITGB1, MDFIC, CNOT2, CCSER1, DDX28, TEX14, GALNT15, TNFSF15, FASTKD3, CNPY4, FAM13C, TNPO1, INHBC, NPSR1, REV3L, APLF, SRPX2, EIF1AD, TUSC3, YES1, TLCD3A, LGR4, TENT2, PPAN, CELSR3, PRKG1, RAD52, TRIM5, FHIP2A, TOM1L2, NOCT, RCBTB2, GCNT1, MED12L, SAMD1, TTPAL, ARL6, PRMT6, WASF3, HERPUD2, FPGT, ANGPT2, VOPP1, TSPYL2, BRD8, ZNF326, ST6GALNAC3, GLI3, TBX6, F2RL1, ARL5A, CNBD2, CCN1, CALCRL, ZYX, GLA, FITM2, CBLN3, EOGT, SYP, TTC3, METTL15, PCDHB7, NEU3, SMAD5, MAP3K13, BBS10, TMX3, MTMR2, PARG, EDDM3B, ACOT7, GPATCH2L, HACL1, ADAMTS14, SSX2IP, POC1B, RNF141, HCFC2, HDAC3, RNF17, QTMAN, ETNK1, PXYLP1, IL27RA, CAMK2D, TFAP4, ZNF133, WDR41, TADA2B, CLDN4, CTDSPL2, LRRC8E, TSC22D3, CDC73, ZBTB5, HIPK2, CLK4, GMFB, EIF2AK3, APMAP, TMEM102, SLK, FUT4, ZC3H8, MFSD2B, WNT5A, RANBP9, RPS6KA3, CSTF3, CCDC77, G2E3, PCDH18, HYKK, RIC8B, DUOX1, B3GALT1, HOXD8, GATA3, MIS18BP1, MMP9, NCBP2AS2, DDX59, ARHGAP12, YIPF5, MOXD1, IRAG1, POSTN, HHIP, HCN3, TMEM158, CUL3, ITGAE, ALOX5, IMPG2, POMT1, STX7, SERHL2, NOS2, ALMS1, TUT1, NSL1, GAPT, KRIT1, SLC35F1, MAFG, MAP3K7, MIOX, SCAI, PGGT1B, KRT18, TMED4, FBXL3, TRMT1L, PHIP, NADK, ZNF554, CCDC157, ABCC8, HARS2, ZRANB3, NADSYN1, PCF11, RALGPS2, CD200R1, SAV1, CANT1, SLA, KRT23, GIPC2, SPICE1, PTPRJ, PAFAH2, GMPPA, ZNF182, IMPDH2, UPK3A, NPNT, PRKD3, TMEM135, JAGN1, DEPDC4, ZNF264, ITGAV, PCOLCE, KIF21A, PIBF1, ZMYND15, ERRFI1, SLC44A1, SOAT1, SNX22, RSBN1L, CNKSR1, CYTH2, STXBP5, SPAG9, HENMT1, ZDHHC21, FMO4, GSTM3, ZNF354A, FERMT2, CYP4B1, UHRF2, CHPF2, RNF34, CEP170, DCP2, CFAP126, R3HDM1, CNOT6, ZNF185, PARP6, CARF, NHLRC3, PRKAA2, TMEM151A, LIPK, GTPBP8, FFAR2, SNX25, HOXB3, CLHC1, PALMD, WDR44, MTRFR, ENC1, SASS6, RPUSD3, CD5, PLOD2, ARMCX4, ARHGAP33, MTARC1, MOB3A, OSBPL8, KLHL2, ERO1A, KLHDC9, FAM110B, IL18, TNF, BAG3, NKRF, TIGIT, SPRED1, PPIP5K2, CDC42EP4, DIO1, C1QL4, RASL11A, SHQ1, EAF1, MEN1, ZNF770, COXFA4L3, GCLC, SPTLC1, EIF5A2, WDR86, ANGPTL4, MXRA7, WDR17, SPEF1, MAP3K10, ARHGAP20, FAM3C, TRIM23, FAIM, LMBRD2, PER1, DHRS13, HNRNPH3, ANKRD13C, ALAS1, ACER2, PIK3R1, MEX3B, FRMPD4, CLCN4, POFUT4, YAF2, NT5E, CD109, EPN3, DHRS9, CTNNA3, PDCD1, CSMD1, TTC21B, ORC4, SFMBT1, ARHGAP26, ZNF280B, CEBPB, SYNJ2, MAPK8, TRAF6, SAMSN1, FBXO16, ZCCHC3, CEP120, SKP2, P2RX6, SYCP2, SAMD8, NBEA, CA5A, ECT2, MSH6, ZNF691, RICTOR, ITPRID2, LAMB4, FAT4, CLEC17A, ANKRD10, RSRC1, TBC1D31, CSPP1, TCF12, CD200, PRKD2, TMEM165, WBP4, IGFLR1, TDP2, ALG13, FBXW7, KLF13, RCBTB1, ZNF280D, UBXN2A, NEK4, PNISR, SEMA3D, SLC30A4, PAX5, RALGAPB, EIF2AK2, DDX46, MED20, TFPI, BEND4, ATP6V0D2, NEBL, POLE2, THOC1, ADAM9, PTBP3, B4GALT6, SLC5A3, SPINDOC, LRRC32, BABAM2, CAPN8, TUFT1, ZSWIM1, RHOBTB1, ICOS, PARP11, RPAP2, SP110, PIGN, WSB1, C3orf85, SLC17A8, WARS2, ACKR2, ACTR6, MMP17, RBM6, SH3RF2, PCDHGB7, IFT81, TP63, FOXG1, KRTCAP2, ZBED5, MAPT, SLC17A3, CHEK1, URI1, ODF2L, TBC1D25, ADAMTS4
Column: Table_6.XLSX-GinD10-Table_S6
Caption: expressed between AlaAla and ValVal at p < 0.05 (111 up- and 140 downregulated; **Supplementary Table S6**)  Click here for additional data file

Genes (468): IL1RAPL2, MTFR1L, NOL3, ZDHHC2, ZNF501, NCBP3, SLC35G2, CERS4, B4GALT3, ORMDL3, SLC12A2, LAMA3, APOLD1, SEC14L3, KCNMA1, SKIL, CDKN1A, COX16, GLYATL2, PLXNA4, ZNF385B, CERCAM, RFFL, UBE2B, CXorf38, RNF14, HRCT1, GAS1, ZFAND5, AAK1, ZWINT, GNPDA2, NFATC2IP, NR1I2, CRB2, SLPI, ADAM15, SLC43A1, PIGR, NUGGC, FOXK2, SPRY3, EHF, CASKIN1, PLAGL1, CENPW, PLK2, ZNF619, CANT1, CCDC174, SLBP, PCDHGB4, TENT5C, TNFRSF12A, TAF13, TOR3A, ZNF276, RANBP3L, APOO, ALKBH3, TYMS, ZDHHC14, HASPIN, TNNC1, RRAD, RCC2, ZBTB8A, BTBD9, KIF20A, TAS1R3, NUP62, RAD9B, MSI1, C3orf85, CREB3L4, SLC48A1, PRNP, PNMA1, NUP160, LIPG, CHL1, INKA2, LRRTM4, TUBB6, TSLIG2, CITED2, HHIPL1, XKR8, PRDM5, WDR19, MIER2, PFKFB4, DOK4, SLC27A2, PMEL, SVIL, NDUFC1, P4HA1, CCDC138, SPATA4, CROT, COG3, KATNB1, HERC3, CA11, MESP2, CD19, PRXL2C, GALNT18, UGP2, SLC30A10, NUP42, RHEBL1, MYB, MMP8, GBA1, CASK, TMEM169, RAD51AP1, CDH3, GNG3, IKBKG, COL15A1, TMEM164, NMUR1, NTN4, RAB15, SELENBP1, FRS3, POMT1, LIPK, EME2, PRR15L, DIPK1A, NMT2, ZNF135, PSRC1, ARSD, CENPN, GDF9, FBP2, ATP2A1, STX11, LAMC2, ORAI3, CEP192, ZNF526, PAXIP1, TRAP1, FNDC3B, NPL, TLR1, VWA5A, TLCD3A, BPIFC, MTO1, PCDHGA8, SUV39H2, BCAS1, ENTPD5, ITGA7, LURAP1L, ZNF142, SLC25A33, CXCL2, RELB, SH3PXD2B, CCDC8, DGKK, TP53I3, KLB, TMEM25, C4orf17, MCM7, CFAP70, DKK1, CTTNBP2, SYNPO2, PPM1H, DISP3, IPPK, BACE1, ZNF576, MINK1, XKR9, FAM89A, SLC15A1, PDXP, RIPPLY1, ELP6, PKIA, OGG1, TMEM150A, ABHD1, GCM1, DRC1, SLC39A4, SACK1D, ZNF3, C5orf15, ARL5B, FAM234B, PCDHGA7, CYP7A1, PDE8B, ZNF461, UBALD2, MT3, P2RY1, PTGFRN, SDC4, TTYH1, GADD45G, TBC1D8, CBFB, TMEM64, PDGFD, SMARCA1, PCDHB5, ZFYVE9, KIF3C, REEP3, NRCAM, NAB1, ASB8, NEIL1, INO80E, GNLY, ELL2, MT-ATP8, SSX2IP, RBMS3, SLC7A1, CORO2B, RASAL1, CDS1, MND1, SMNDC1, ZNF182, PFKM, ELP4, ELK1, ZKSCAN5, SIGLEC1, ARMH1, SPATA6L, MAPK13, KIF18B, NDUFAF5, CNOT6L, SLC35F6, TPM4, OSGIN1, KANK2, UBE2G1, ZNF331, TRPC3, B4GALT6, BCL10, CCNB2, ACACB, PSMC3IP, LGALS8, CD101, DET1, VPS37C, GPNMB, TP53INP2, HIPK3, ZDHHC24, CFAP36, ACVR1C, SUSD5, MECOM, OLFML2A, PCID2, CLCA1, NLGN3, SYTL1, PRAM1, FAM107A, ZNF852, ARL2BP, ACOX2, MANSC4, ZNF362, KBTBD6, NMNAT3, DAB2, KLF5, CPN2, FRAS1, CUL4A, IRF2BP2, TSKU, SORT1, RGS16, S1PR2, CHAC1, POC1B, ARMC9, CAV1, CCDC9B, SLC25A36, PRKAB2, DRC4, TAMALIN, ILDR2, SPTSSA, EXPH5, SLC3A1, PEX6, SOAT2, MCL1, SLC25A23, SERPINB8, FBXO9, GPR137C, ARHGAP36, FAM120B, TMEM101, WARS2, FUT2, SULT1A3, AGBL5, OCEL1, SLC44A3, SPSB1, ZNF599, TMEM150B, BDKRB2, FAM241B, TLCD2, COIL, GINS2, C11orf52, HTATIP2, HYKK, LRATD1, RAPGEF4, FOXP3, FBN2, THAP6, KCNIP2, SLC2A2, PHGDH, CAND2, MTHFD2, SLC25A25, POU2F1, MCM2, MAN2A1, CCDC38, CPE, CWH43, RAP2A, TOR1AIP1, TYSND1, SPRED1, SMIM3, BCL2A1, CDC20, TMEM102, VNN1, PAMR1, SLC6A11, COMMD10, MTMR8, CDAN1, BTD, POPDC3, NAA30, VGLL3, XKRX, NQO1, ZNF684, GADD45B, CCDC102A, NRAP, TRIM10, ETS2, SLC16A5, TSHZ3, ADAM33, DPF3, CLDN23, ULK1, FHAD1, AGTR1, VPS13D, NRN1L, DESI2, LCMT2, SLC46A1, PCLAF, TMEM53, HNRNPF, ABCC5, GALP, CYB561A3, NETO2, PRELID3A, CLEC4F, RSPO2, ZMYND10, PHETA1, ARHGEF28, PEX26, PHACTR1, IL10RA, ARHGEF4, ASB5, RNF138, AP1M2, BCAR3, STX12, CORO1C, ERI1, ZNF365, TUSC3, ARHGEF15, P3H4, POLQ, SERPINE3, EPOR, SH2D6, LEF1, TMEM151A, RNF11, LY9, KLHL23, LOXL4, ETFBKMT, SPNS2, TMEM86A, HCN1, ATAD5, SYCP1, FBXO15, NOCT, HHLA2, FABP4, DNAAF2, PHLPP1, RMND5B, PTER, EGLN3, COA7, SLC25A27, TCIM, SPATA2, SLCO2B1, BPGM, B3GALT5, TMEM38A, CYP2U1, G6PC1, MAFF, MESP1, PDSS1, PPP1CC, KRT4, RAB3IL1, PALM3, ZNF239, SPC25, IGSF11, MARVELD1
Column: Table_6.XLSX-GinD60-Table_S6
Caption: expressed between AlaAla and ValVal at p < 0.05 (111 up- and 140 downregulated; **Supplementary Table S6**)  Click here for additional data file

Genes (244): MAPK11, FAIM2, SLC17A3, EIF1AD, VOPP1, ITGAV, ALG13, ZNF280B, MMP9, SMIM14, TRAF6, DNALI1, NUDT19, WNT5A, BRD8, SLC22A7, SAV1, P2RX6, TNPO1, SAMSN1, ARMCX1, MAP3K7, CLK4, MEF2C, PARP6, MPPE1, ARHGAP12, RANBP9, PLK2, FNBP4, SLC44A1, TP63, RALGAPB, AK6, ENC1, USP1, B4GALT6, LAMB4, PIBF1, DUSP9, CCDC174, SCARA5, CHGA, ZC3H8, FAXDC2, MIOX, PLA2G7, MS4A1, PFKFB3, ARHGAP33, FRMPD4, MAP3K13, HCN3, WSB1, NSL1, ERO1A, WNT9B, APLF, EPN3, ZBED5, ZNF354A, MFN2, MED20, WDR44, GPATCH2L, HOXB3, ANKRD13C, IL33, CEP97, FOSL2, NOVA1, ZDHHC3, TTC16, BTG1, ITGB1, TM4SF20, LOXL4, UBTF, SPRED1, RSRC1, MOXD1, YAF2, RCBTB1, ZYG11B, TMX3, CDC73, MIS18BP1, WRN, HYKK, CASP8AP2, NOS2, ACTR6, PRKAA2, PDCD1, PCF11, CTNNA3, PAX5, ALOX5, SH2D2A, R3HDM1, CYP4B1, TIAM1, RPS6KA3, WARS2, CBLN3, TNFSF15, METTL15, MAPT, DUSP11, RAD52, CDC42EP4, MSL2, RNF114, MBP, UBXN2A, SLC35F1, INHBC, KCNT1, NEK4, DDX46, RNF141, LRIG2, PRKG1, SPATA6L, CARF, FAM110D, PRKD3, CLCN4, IMPG2, QTMAN, GCLC, PARP11, HOXD8, CD200, APMAP, RPAP2, ALMS1, CCSER1, RICTOR, TTC3, UPK3A, COXFA4L3, ICOS, BID, GTPBP8, YES1, ACKR2, SLC7A11, RASL11A, NMB, DCP2, ZRANB3, SPICE1, HYDIN, SHISA2, ETNK1, FERMT2, ZNF326, FAIM, CCDC157, POC1B, THAP1, ADAM9, MED12L, WDR97, SMAD5, MSH6, DPH7, MOB3A, PALMD, CSPP1, TCEA3, CLHC1, GAPT, EIF5A2, SNX22, PCDHGB7, TRMT6, VGLL4, TRMT1L, PRRX2, PRMT6, SRPX2, SPTLC1, ZFP62, SESTD1, GCK, UNC93A, SAFB2, ANKRD10, FHIP2A, RTN2, PARG, SPAG9, DMAC2L, TAF1A, FPGT, IGFLR1, HCFC2, LMBR1, MAGI1, CREBZF, RESF1, C11orf71, DUOX1, TSPYL2, SATB2, ETAA1, TBC1D25, ODF2L, ERRFI1, WBP4, SPEF1, TRIM23, MPP4, HHIP, ADAMTS14, RSBN1L, CUL3, SLC6A6, SERHL2, TAPBPL, PNISR, MTM1, JAGN1, FFAR2, PIGN, TADA2B, IL1RAPL2, FBXL3, NBEA, KLHL2, HDAC3, KLHDC1, DEGS2, MAB21L3, CEP170, TMEM158, NME5, MTRF1L, GABRB2, MLF2, MEF2B, DEPDC4
Column: Table_6.XLSX-GxD10-Table_S6
Caption: expressed between AlaAla and ValVal at p < 0.05 (111 up- and 140 downregulated; **Supplementary Table S6**)  Click here for additional data file

Genes (263): TMEM102, GNPDA2, CEP85L, ZNF182, TPM4, TP53I3, SYCP1, BDKRB2, ABCC5, GADD45B, ELL2, EGLN3, SDC4, ZNF619, BPIFC, TRPC3, ZNF331, STX11, LIPG, ORAI3, SLC25A27, TLCD3A, S1PR2, EME2, MCM7, HTATIP2, CST6, RAD9B, MTHFD2, NR1I2, PRAM1, LAMA3, BCL10, APOO, PRELID3A, LY9, RNF138, CENPN, PCLAF, CERS4, CAND2, MT3, VPS37C, PCDHB7, PHETA1, CD101, PHGDH, OSGIN1, SPRY3, CDKN1A, NMT2, RELB, ACVR1C, LOXL4, ZNF461, ADGRL3, SPATA4, SLC43A1, MECOM, RTN2, WDR19, KBTBD6, FOXN3, RFFL, DAB2, AP1M2, COL6A5, TMEM169, COG3, ARHGEF15, ZWINT, XKR8, TAMALIN, ETFBKMT, PLAGL1, C4orf17, HYDIN, SLC27A2, CORO2B, SULT1A3, TMEM63A, NRAP, TLCD2, NUP42, NQO1, HHLA2, RMND5B, ASB8, CERCAM, EFCAB8, KCNIP2, CTTNBP2, ACOX2, NUGGC, ASB1, SPC25, CUL4A, SMIM14, ZNF142, SLC6A6, PRMT9, PCDHGA7, RAB15, KLB, CASKIN1, CFAP36, PTP4A3, PEX26, SLC12A2, NRN1L, ZNF3, MCM2, EPB41, LEF1, COLQ, CROT, MESP1, ARHGEF4, EHF, PALM3, TTYH1, BCAS1, FBXO15, UBE2G1, ARL2BP, RAD51AP1, SH3PXD2B, NTN4, FOXP3, TRAP1, IKBKG, LMCD1, SYNPO2, GNG3, SUSD5, SPATA6L, SPSB1, MANSC4, PCID2, SLC30A10, FAM241B, CCDC9B, DRC4, TYSND1, GINS2, RAPGEF4, POMT1, NOL3, ZNF599, DKK1, ZFYVE9, HHIPL1, CFAP70, ENTPD5, CYB561A3, XKR9, MAPK13, TSKU, EXPH5, MS4A1, TIPARP, CBFB, RNF11, RANBP3L, C5orf15, PCDHB5, LURAP1L, CWH43, KLHL23, HERC3, RAP2A, CYP7A1, LGALS8, CNOT6L, BTD, FABP4, UGDH, ZDHHC23, TNFRSF12A, TP53INP2, RCC2, PIGR, CXCL2, CD27, TMEM25, RNF14, TUBB6, CREB3L4, CYP2U1, CENPW, HRCT1, NUDT19, DIPK1A, MT-ATP8, CDH7, POU2F1, PRNP, ZNF501, BTBD9, ZNF526, NDUFC1, BCL2A1, PHACTR1, ADAM33, SMARCA1, RIPPLY1, TCIM, ZKSCAN5, PKIA, COL15A1, MTURN, FAXDC2, WNT9B, SORT1, MIER2, SLC44A3, PNMA1, PDGFD, SPTSSA, ULK1, KRT4, SLC16A5, ZFAND5, ZNF239, KIF18B, PDE8B, SKIL, PAMR1, LRATD1, RSPO2, MTM1, MND1, CORO1C, SLC15A1, ZNF135, CXorf38, NME5, ASB5, SLC35G2, RASAL1, PFKM, CCNB2, CDC20, GCM1, PCDHGB4, COMMD10, TLR1, PRXL2C, SACK1D, GPR137C, ARSD, CCDC174, TYMS, ZDHHC2, ZNF576, DPF3, HCN1, SLBP, RRAD, XKRX, SH2D6, ZNF385B, FRAS1
Column: Table_6.XLSX-GxD60-Table_S6
Caption: expressed between AlaAla and ValVal at p < 0.05 (111 up- and 140 downregulated; **Supplementary Table S6**)  Click here for additional data file

Paper: PMC6582245
